Paper: PMC4730756
Source: Rummagene, which extracts columns of genes from supplementary tables. Genes are given as human symbols even where the study used another organism, and not in the table's order.

Column: 13064_2016_57_MOESM8_ESM.xlsx-Sheet1-Common_Name
Genes (114): ANKH, HOXD4, TMTC1, NTNG1, CKMT1A, HOXB6, PTN, PGF, PROX2, PRRX2, RUNX3, EFNB2, DRGX, GLIPR2, HOXB1, FBN3, MRAS, CACNA1C, NHSL2, RASL10B, PRDM16, KLF15, PLXNC1, ETS1, LHX4, CCN1, SLC13A3, ELN, HCN1, GAL3ST1, TBXA2R, FN1, CXCR4, SCN3A, PCDH9, CHRNB4, PAX3, PRRX1, COL8A2, SULT4A1, CPZ, GABRE, OTX2, ESRRG, CTXN1, RPS6KL1, CACNG2, KLHDC7A, SLIT3, AMIGO2, SCML4, RUNX1, PROSER2, TPM1, TGFB2, HOXB5, NANOS1, SHOX, RTN4RL1, FGF18, FGF9, FAM20A, CALD1, KCNAB2, FGF10, ZMAT4, MECOM, HMX3, ADPRHL1, MMP2, KCNJ5, CLVS1, GPM6A, ADAMTS9, FHOD3, DUSP6, LPAR1, GAD2, CHRNA3, WNT5A, KLHL36, PTCHD1, AJAP1, LRRK1, BEGAIN, MAB21L1, ANGPTL1, BCL11A, SOCS2, IRX2, GAL, NRCAM, ASIP, WNT5B, MAB21L2, SCN2A, ZNF385B, STOM, PDZRN3, HOXB4, TOX2, LAMA5, SNAI1, CHRM2, TRIM47, IGSF21, MRC2, FLRT3, PDZRN4, KIRREL1, POU6F2, GFRA4, PRDM12, FGF8
